Source: Rummagene, which extracts columns of genes from supplementary tables. Genes are given as human symbols even where the study used another organism, and not in the table's order.

Genes (89): WDR86 PRCD LGALS1 CD37 CCR7 TNIP3 CAV2 AREG HPGD CCL4L2 GREM2 FBLN7 NCOR2 DMKN CD27 SNRPN CPA5 MS4A1 IGFBP6 TPM2 CORO1A CD40LG TUBB3 PHLDA1 EMP3 CXCR4 NELL2 ABCD2 XCL1 NCR3 JAKMIP1 ZBTB16 MALL MAL LAX1 RETN RBP1 VIM KLK6 CD48 GYPC IL7R CYRIA LY9 IL2RA SLA2 GIMAP4 IL21R TAGAP XCL2 MET KLRC3 OSM TGFBI ZIK1 LAPTM5 GAL LTA BTLA OR4D1 AKAP12 MMP7 APOBEC3H CD52 PGLYRP2 SPMIP8 GMFG CD3D FXYD7 RASGRF2 KLRC2 TES CD244 RGL4 CHST2 CD3E ANXA1 STMN3 HCST CD2 ZNF208 S1PR1 LDHB S1PR5 CAPZA2 THEMIS TIGIT CRTAM KLRF1
Column: JEM_20230561_TableS7.xlsx-7_DGAC_epithelial_scRNA-seq-Unnamed_16

Genes (95): AQP1 KRT18 RPS2 SRSF2 CEP15 RPL22L1 CD44 MT1G ST3GAL4 HHEX MALL CXCL1 SMC3 ATF7IP2 SPINK1 TACC1 MT1X CEACAM5 JUN GABRP RPL32 SPOCK2 TRIM31 CEBPB S100A14 ZRSR2 TRIM44 TESC IAH1 FAS CKS1B AP1S2 PSMB9 TMC5 MT1F AGR3 MIA ID2 OFD1 FOXP1 FTH1 RARRES1 MYADM PDHX CRIP1 IFITM3 RHOB CEACAM6 CRABP2 LCN2 SPSB3 MT1H CLDN4 RPS5 MACROH2A2 COL27A1 HES1 KLF2 TK1 RGS10 ID1 LYZ CKS2 HOMER2 MT-CYB MT1E CD9 AQP5 H1-10 KLK11 KLK6 PTMS DUT RPS15A APIP MT1M BAG3 MT2A COMMD7 ADAMTS6 SLPI S100A6 CLDN3 TPPP3 SFTA2 MUC5B TSPAN1 KLK10 ANXA2 CD99 PDCD7 MT-CO3 CXCL3 VMP1 KRT6B
Column: JEM_20230561_TableS7.xlsx-7_DGAC_epithelial_scRNA-seq-Unnamed_17

Genes (96): H2BC9 MYLIP CDKN1A SOX4 CKS2 PPP1R10 DNAJB1 RNF113A HSP90AA1 ZFP36L1 H2BC21 RPL22L1 ZFP36 BAG3 ZFP36L2 HSPA1B H4C8 RSRP1 ZBTB43 IER3 HMGB2 IER5 BRD2 C1orf52 NFKBIA IER2 UBE2S CHMP1B DDIT3 TSC22D1 WTAP RND3 HEXIM1 BTG1 ATF3 PMAIP1 INTS6 RHOB JUNB TAF7 SRSF2 RBM39 JUN ADM CLK1 MYC GADD45B PPP1R15A TXNIP HSPB1 SLC38A2 HSPA8 PCF11 TERF2IP PRCD RBBP6 ID2 UBB DDX3X HBP1 RGS2 CEBPB SLC3A2 ARL14 DNAJA1 H3-3B ID3 ZNF281 HSPA1A KLF10 ZFAND2A TBCC CITED2 TAF1D ZNF830 FTL YME1L1 NXF1 HES1 H1-2 CENPF HSPA5 IFRD1 TM4SF1 TRA2B KDM5B H4C5 SRSF7 DNAJB6 PNRC1 RSRC2 ARRDC3 IER5L RIOK3 NR4A2 SAT1
Column: JEM_20230561_TableS7.xlsx-7_DGAC_epithelial_scRNA-seq-Unnamed_18

Genes (99): MDK LAMA3 CCNL2 TUBA1B NSA2 AGGF1 POLK BPTF VMP1 CXCL17 PPP1R14A H1-10 ENC1 S100A14 UCP2 OLFM4 TK1 LYZ CDK5RAP3 HLA-A HLA-C RPS19 HSP90AA1 SERPINA3 RGS5 GSTP1 RAD9A CSAD ALDH1A1 H4C3 ZNF266 MT-CO3 FTH1 STX16 PGM2L1 IFI27 FKBP11 TIMP1 RPL32 RPS4Y1 HES4 PRAP1 NPW NFKBIZ GRAMD1A ITM2C CCK H3-3B CYTH1 EIF1AY PRSS1 HLA-B IFI6 RAMP1 TPM2 FAM169A PGC BPIFB1 CLDN18 PSCA RPL21 SPINK1 KTN1 ISG15 RPS5 SLC5A5 BIRC5 IQGAP2 CLTB LAMB3 PRSS2 PLAUR UBB APOA1 MUC1 SULT1C2 HEXB UBE2S ARL16 ARGLU1 UBALD2 TMSB10 MYO15B UNC13D KRT7 DGKZ CRIP1 RPS27 IFI27L2 MFGE8 H1-2 PILRB DDX5 LY6E MSMB SLPI IGFBP2 TFF1 TMC6
Column: JEM_20230561_TableS7.xlsx-7_DGAC_epithelial_scRNA-seq-Unnamed_19

Genes (98): CD9 KRT23 MT1E CDK10 KRT18 EEIG1 SRSF2 RPS14 ARHGEF1 REG4 TFF2 KRT19 HNRNPUL1 LENG8 ID2 ZFP36 MYADM TSPAN1 AQP5 KRT7 CDHR2 HLA-B MALL TOP2A IFI27L2 HLA-F HLA-A IGFBP6 S100A6 IER3 ANXA2 CLTB RHOB KLK11 CEACAM6 MUC5AC PNKP KLF2 IER2 ATF6B SYTL1 RRM2 H4C3 VMP1 ANKRD11 TMSB10 TSPAN8 LYZ GABRP TAP1 KANSL1 CKS2 TACC1 KLF6 TESC FOS PTMS SOCS3 TIMP1 NHLRC3 AGR2 CNN2 TPPP3 RPS19 KLK10 CRIP1 S100A4 MCL1 EGR1 FOSB TXNIP TFF1 TSC22D3 TMC5 EFHC1 TM4SF4 TUBA1B ADIRF SFTA2 TK1 LAIR2 UNC13D TACSTD2 AGR3 S100A14 HMGB2 JUNB ACTB GLG1 ID1 ANXA1 MT-CO3 RPS27A MIA DST COL17A1 SERPINA1 FXYD5
Column: JEM_20230561_TableS7.xlsx-7_DGAC_epithelial_scRNA-seq-Unnamed_20

Genes (90): CHI3L2 LENG8 KRT18 EGFR SEC61G TFF1 MAL RND3 SPMIP8 FABP1 TFF2 MCL1 KRT19 ZFP36L2 MSMB TNFSF8 KLF6 WDR86 LYZ CHST2 NELL2 LTA ADD3 CCR2 ANPEP NOG POMC SPINK2 SLC38A2 TRIM31 IDH1 NFKBIZ CEACAM6 HSPA1B TMIGD2 HECTD1 CLDN18 HSPA1A NDRG2 PADI4 TARS3 S100A14 FOS PHF3 EGR1 SPEF2 NR4A1 TRIM61 VEGFA NDRG1 TESC RPS3 GCSAM MT-CO3 CPA5 CELF1 SCGB3A1 ID1 CHMP4A FCGBP RHOB IER3 LDOC1 RAB39B TFF3 PRKAR2B CYP3A5 MT-ND4L MT-ND3 JUN ACTB SLC40A1 TFRC CEACAM5 AKR1B10 C6orf62 PRCD IER2 JUNB CA2 BRD2 SAT1 DDX3X AKAP13 ONECUT2 CD99 GNGT2 REG4 NEFL AKR1C3
Column: JEM_20230561_TableS7.xlsx-7_DGAC_epithelial_scRNA-seq-Unnamed_21

Genes (84): PNMA3 CD40LG ZCCHC18 TIPE2 REG4 CD200R1 CLMP KIF5C TFF3 ZFP28 TSPAN18 ICOS CACNA1I TESPA1 BCL2A1 CD99 TNIP3 CCR9 POMC INSL3 GIMAP8 SH2D3C IL2RA ST8SIA1 FCRL3 ZFP82 XCL1 GPR18 NAP1L3 B2M GNAO1 TFF2 OCM NRG2 TMEM200A WDR86 HLA-B NCR3 THEMIS PGLYRP2 TFF1 SNX20 PDCD1 MS4A1 HLA-A ZBTB16 PNMA5 CCR2 UBASH3A WNT1 FCGBP NDRG2 TNFSF8 IL12RB2 ADIRF SLAMF1 HLA-C ZG16B FBLN7 CD200 CCDC180 SPMIP8 ANKS1B PIGR LDOC1 KCNK12 HRH2 CCR5 OSM CASS4 PDZD4 SPINK2 JAKMIP2 ZNF677 ZNF831 RPL23A WDR11 GCSAM CXCR6 ZNF80 FGFR2 KIF19 NEUROD2 MZB1
Column: JEM_20230561_TableS7.xlsx-7_DGAC_epithelial_scRNA-seq-Unnamed_22

Genes (92): DYRK2 AP1S2 CPS1 PIGR ATRX DLG1 PTPRC IL7R MDM2 N4BP2L2 CD7 MUC13 ORM1 ACAP1 MYO1F PIGX ACAP2 SARAF PAK2 PDHX HCST COL27A1 PPP1R2 LIMD2 GOLGA8A ATP13A3 TNFAIP2 LAPTM5 CORO1A CPSF6 CD3D GATAD1 LTB RBP1 IL2RG NKTR CCT2 SPOCK2 FOLR1 TACC1 ABCB1 IL32 IGF2BP3 UBXN7 KRIT1 CXCR4 GABRP FAM221A TNK2 MT1E TTC23 CD3E ARHGDIB PCYT1A CAPZA2 CD44 NCBP2 RPS4Y1 PI3 APIP TMEM44 RAPGEF5 VMP1 SENP5 LSG1 IKZF1 CD2 KIF13B VIM LRRC28 SOCS2 CDK6 HMBOX1 EVL TOMM7 FRS2 NCOR2 MT2A CAV1 ANKIB1 RARRES1 NKG7 CD37 SYNM CD52 PEX1 RNF168 GMFG TSC22D3 CALB1 TXNIP CCL5
Column: JEM_20230561_TableS8.xlsx-8_DGAC_subtype_gene_list-Unnamed_1

Genes (100): LYZ CES1 C12orf57 SDCBP2 PRSS1 SULT1C2 PRSS2 KRAS TES SOD3 RNASE1 GSTP1 H1-2 STMN1 XBP1 CLTB LMO7 S100A2 CTSH SPINK1 S100A14 PGM2L1 UPK1B LY6D MUC6 FGFR2 AKR1C3 MTMR4 TMC5 LAMB3 ID1 FABP5 RPS27A AGR2 PSCA SPINK5 TIMP2 SDC1 FTH1 GOLM1 FABP1 NPW SORBS2 HSP90AA1 EIF3E ISG15 PRAP1 RPS3A ARL14 KRT19 ANXA10 LY6E MSMB ALDH3A1 AKR1B10 MUC1 CLDN18 TSPAN8 TESC GSTM3 EGFR VSIG1 PGC BPIFB1 WFDC2 PCSK1N FTL IFI6 MACROD2 CA2 ADIRF COL6A1 ID3 S100P IFI27 ANXA13 TMSB10 IDH1 TFF1 HEXB NDRG2 TM4SF1 TFF3 KRT7 NICOL1 ADH1C TM4SF4 ANPEP RPS14 RPS3 OLFM4 HES4 RPL7 KRT17 SEC61G PTP4A3 MDK S100A6 IGFBP2 WDR11
Column: JEM_20230561_TableS8.xlsx-8_DGAC_subtype_gene_list-Unnamed_2

Genes (200): IGFBP3 COL4A1 GEM COL3A1 VIM DST RGS4 ADAM12 ECM1 LAMC2 VCAM1 TGFB1 BGN MFAP5 LAMA3 CXCL8 NT5E CD44 RHOB FBN1 LAMC1 ABI3BP QSOX1 SCG2 SPARC PLOD1 MMP14 LOX CXCL1 CDH2 EMP3 DAB2 CRLF1 FBN2 SDC4 COL6A3 PLAUR TGFBI SNTB1 FBLN5 JUN THBS2 EFEMP2 CALD1 PLOD2 MMP3 FBLN1 SNAI2 SLIT3 FAP LRRC15 ITGA2 VCAN SERPINE1 COL1A2 MGP GREM1 COMP CAPG FSTL3 NOTCH2 ECM2 CTHRC1 ANPEP PDGFRB COL8A2 MSX1 BDNF TFPI2 VEGFA CADM1 MCM7 FOXC2 COL16A1 COL1A1 TGFBR3 MXRA5 COL4A2 CDH11 IGFBP4 IGFBP2 GPC1 SAT1 SGCG SERPINH1 ID2 PCOLCE WIPF1 PTHLH COLGALT1 ITGA5 TIMP1 ITGB3 COL7A1 SPOCK1 MAGEE1 PRRX1 FLNA DCN FBLN2 IL15 MMP1 FZD8 COL5A1 TNFRSF12A INHBA FMOD CXCL6 SGCB CD59 CALU HTRA1 GADD45B LRP1 PMEPA1 EDIL3 PVR COL5A3 MYL9 MEST GAS1 SLC6A8 PCOLCE2 SGCD PLOD3 FSTL1 GPX7 SPP1 LUM FN1 COL11A1 TPM1 CDH6 TPM2 THY1 WNT5A PPIB PRSS2 ELN BASP1 GADD45A LAMA1 GJA1 GLIPR1 MYLK LOXL2 COL12A1 TIMP3 CCN1 SERPINE2 VEGFC PDLIM4 FGF2 THBS1 LAMA2 SDC1 TNFRSF11B ITGB5 NTM COL5A2 NNMT COPA P3H1 TNC NID2 MATN3 MATN2 APLP1 PFN2 TPM4 TNFAIP3 DPYSL3 IL6 ENO2 COL6A2 OXTR DKK1 PMP22 MMP2 CCN2 TGM2 CAP2 LGALS1 IL32 CXCL12 SLIT2 POSTN SFRP4 AREG PTX3 ITGAV LOXL1 BMP1 TAGLN FAS FERMT2 ACTA2 SFRP1 ITGB1 FUCA1
Column: JEM_20230561_TableS9.xlsx-9_Gene_set_score-Unnamed_3

Genes (42): CSNK1E WNT1 DLL1 CCND2 HDAC5 CUL1 MYC WNT6 FZD8 NOTCH4 CTNNB1 TP53 HEY2 WNT5B PPARD JAG1 DVL2 LEF1 NCSTN FRAT1 NUMB PTCH1 KAT2A ADAM17 AXIN2 AXIN1 DKK1 TCF7 SKP2 PSEN2 RBPJ DKK4 FZD1 HDAC2 HDAC11 NKD1 HEY1 JAG2 NCOR2 NOTCH1 GNAI1 MAML1
Column: JEM_20230561_TableS9.xlsx-9_Gene_set_score-Unnamed_4

Genes (19): MYH14 PPP1R12B ROCK1 PPP1CB LIMK1 MYL6 PAK1 MYH11 RHOC LIMK2 MYL12B ROCK2 MYH9 MYH10 RHOA PPP1R12A RHOB MYL9 CFL1
Column: JEM_20230561_TableS9.xlsx-9_Gene_set_score-Unnamed_5

Genes (5): ARF1 PTEN CDKN1A CDH1 CDKN2A
Column: JEM_20230561_TableS9.xlsx-9_Gene_set_score-Unnamed_8

Genes (79): FCRL2 PDE4B TNFRSF18 TASL ANKRD28 MZB1 TNFRSF4 DUSP5 TEX14 FNDC3B CYTIP LGALS1 FNDC3A ESR2 TCF7 CCR7 ELL2 KLHL6 ABCB9 ZNF215 TMEM107 RASSF3 LTB EIF2AK3 RGS1 CROCC SLAMF7 ENTPD1 CD79A CDK14 IKZF1 ACAP1 RUNX2 GIMAP7 TP53INP1 PIK3IP1 JUN IL7R MEF2C TXNDC11 RASGRP3 OSBPL3 DDIT4 TRAF3IP3 CFAP54 RAB30 SELL CLIC4 KCNN3 P2RX1 TXNDC5 GLA BTD VOPP1 BFSP2 DERL3 ST6GAL1 NCOR2 C16orf54 LEF1 CD3E CITED2 ESR1 CD3D HSPA6 PDK1 DCC GNG7 IGF1 NDUFAF6 BMP6 NFKBIA SCNN1B GLCCI1 JSRP1 PELI1 ZBP1 PRDM1 ACOXL
Column: JEM_20230561_TableS10.xlsx-10_DGAC_and_Normal_scRNA-seq-Unnamed_1

Genes (96): TES TFF3 AKR1C3 PLEC GSN B4GALNT3 APOL1 AGR2 PSCA SEC61G BCAS1 MCU ALDH3A1 CD9 TSPAN8 LYZ LIPH TACSTD2 TFF1 MT-ND4 SLC9A1 CEACAM6 PLAUR KRT7 MUC1 SULT1C2 LMO7 ANXA10 LAMB3 MUC20 RHPN2 CYP2C18 IL1R2 IFITM3 SDC1 CA2 TMSB10 CYP2S1 S100A6 MUC3A PLAC8 MET LGALS4 LAMA3 FCGBP TM4SF1 VILL VSIG2 SPINK1 TFF2 CLDN4 MUC13 S100P RNASE1 HES1 GPRC5A MYH14 AKR1B10 MT-ND3 CYP3A5 SLPI S100A14 CLDN18 LCN2 EPS8L1 MT-ND5 COXFA4L3 SFN IER3 FABP5 TRIM31 CAPN8 PLXNB2 GALNT6 FTH1 RBM47 ANKRD36C PHGR1 GKN1 RAB11FIP1 GOLM1 CEACAM5 MUC5AC SYTL2 INF2 HPGD RASEF MT-ND1 RAB27B GDF15 MDK GKN2 ISG15 MT-ND2 KLF4 FA2H
Column: JEM_20230561_TableS10.xlsx-10_DGAC_and_Normal_scRNA-seq-Unnamed_2

Genes (97): SYTL3 PPP1R16B TBC1D4 ARID4B PRKCH CD3E BCL11B IL32 PHACTR2 FOXO1 CLEC2D STAT4 ITK ICOS CD96 SIRPG PITPNC1 CD52 NCOR2 PHTF2 BATF RHOH LCK LAT LAPTM5 SAMSN1 KLF12 CRY1 NR3C1 PTPRC LTB FNBP1 GPR183 MAF GIMAP4 TRAT1 SKAP1 SCML4 CD2 SLA FYN CD3D ETS1 CAMK4 TTC39C ACAP1 AAK1 CNOT6L PTPN22 SIK3 TNIK S100A4 SPOCK2 RORA RGS1 TNFRSF25 CD3G PBX4 CDC42SE2 WIPF1 GIMAP7 CREM CD6 APBB1IP ARHGAP15 CELF2 MPZL3 GNG2 CD7 EML4 ZNF331 RAPGEF6 CORO1A RNF19A EVL SERINC5 ZNF831 CD40LG MBNL1 KLRB1 THEMIS CD28 ITM2A STK17B LDLRAD4 TNFAIP3 TNFRSF1B HCST CBLB DUSP16 IL7R TIGIT INPP4B ATXN1 TOX GPRIN3 CD247
Column: JEM_20230561_TableS10.xlsx-10_DGAC_and_Normal_scRNA-seq-Unnamed_3

Genes (98): ANXA10 TLN2 GOLM1 PLCB4 ARHGAP26 LGALS4 WFDC2 RNASE1 PIK3C2G ADH1C FAM3D ADIRF SULT1C2 EXT1 MT1X S100A6 HLA-DRB1 H4C3 MYH14 LTF CA9 MECOM GATA4 TMSB10 CAPN8 LYZ PKP4 MUC1 NEDD4L AKR7A3 REG3A MSMB TACSTD2 ATF3 TMTC2 MT-ND4 FHIT S100P ALDH1A1 CLDN18 FUT8 AGR2 CXCL17 MT1G FUT9 GCNT1 RAB11FIP1 MT-ND1 AKR1B10 MIA FABP5 ARHGEF28 AGAP1 MAGI1 IFITM3 ALDH3A1 CLU TSPAN8 ZG16B MEIS2 TMPRSS2 LGR4 MMP1 RBM47 S100A14 SMIM24 SPINK1 SLC12A2 NFIB MCU TFF2 LCN2 LIPH BPIFB1 PLEKHA5 GLUL SFN KLF4 GPRC5A AKR1C3 HES1 VSIG2 MT-ND3 EGR1 CXCL2 CA2 REG1A PHACTR2 MUC5AC MT1E TFF1 CYP3A5 IER3 CXCL3 PGC PARD3 SLPI ID3
Column: JEM_20230561_TableS10.xlsx-10_DGAC_and_Normal_scRNA-seq-Unnamed_4

Genes (66): RAB27B MST1R CENPF LAMB3 MUC5AC MICALL2 MT-ATP8 CAPN8 SIAH3 MT-ND4 MUC4 GKN2 H4C3 IL1R2 MT-ND1 HMGB2 TNFRSF10D PLXNB2 AGR2 HES1 CD207 RBM47 CLDN18 AFMID TOP2A LYZ CXCL3 ERVFRD-1 ZBTB7C GKN1 UBE2C LCN2 PTTG1 SACK1E RLN3 KRTAP4-11 TFF1 S100P IL22RA2 SULT1C2 SFN SORCS2 TLN2 PPARG ALDH3A1 MECOM MUC1 SCNN1A MCU ANKRD36C INF2 PGC LYPD6B ANXA10 RIMBP3C AKR1B10 DUOX2 PSCA TMSB10 PLCG2 SMIM43 TFF2 GCNT1 CA2 FCGBP MT-ND3
Column: JEM_20230561_TableS10.xlsx-10_DGAC_and_Normal_scRNA-seq-Unnamed_5

Genes (100): ALDH1A1 TMPRSS2 PGC CXCL17 ARHGEF28 NEDD4L LAMA2 PGA5 TSC22D1 ROR1 PDIA2 ADH1C MSMB TTC6 C6orf58 SLC12A2 MT1X FAM3D RHOBTB1 CXCL2 SHANK2 CADPS2 PTPRN2 FBXL13 PGA3 MT-ND4 MT2A NAALADL2 FTH1 CLU VSIG2 ARHGAP24 SNTB1 DCHS2 PGA4 ESRRG CFB SIK2 ADIRF AQP5 LYZ AZGP1 LCN2 C16orf89 TMED6 PRR4 MT1G MT1E LTF SLC4A4 PARD3 NUPR1 LIPF STARD13 SHISA6 MIA KCNE2 RBM47 BPIFB1 CHRM3 FUT8 PLEKHA5 FNDC3B AGR2 MT1F MUC1 GOLM1 TSPAN8 MUC6 GLUL LDB2 DEPTOR CEP85L CLDN18 PTPRJ MECOM WFDC2 SORBS2 PIK3C2G MAML3 SERPINA3 MAGI1 MT-ND1 PTPRZ1 NTN4 MT-ND3 ZG16B TMTC2 REG1A FHIT FUT9 PCCA EGR1 PDE4D NFIB SPINK1 THSD4 PLCB4 REG3A SLPI
Column: JEM_20230561_TableS10.xlsx-10_DGAC_and_Normal_scRNA-seq-Unnamed_6

Genes (96): ITGB2 KLRK1 CST7 LCP1 CLEC2B PRF1 AOAH CMC1 BCL11B TC2N PARP8 CCL4 ACAP1 FYN CORO1A PIP4K2A CBLB PRKCH THEMIS CD6 NKG7 WIPF1 EVL PTPN22 CELF2 GNG2 SAMD3 RPS3 TNFAIP3 PITPNC1 PPP2R2B ZNF683 CTSW ARL4C CD3G GZMH CD247 LAT GZMM MYO1F RUNX3 ANXA1 GZMB IL32 FGFBP2 CRTAM GPR171 CXCR4 CD7 CLEC2D HCST SAMSN1 SYTL3 CD3E TNIP3 CD8B TMSB10 IFITM1 MSN LCK S100A4 CD3D CCL4L2 ID2 GIMAP4 CD8A GNLY RORA KLRG1 KLRD1 ALOX5AP APOBEC3G CCL5 CD2 GIMAP7 PYHIN1 PTPRC CD96 HOPX GZMK SKAP1 CDC42SE2 MATK IFNG FCRL6 XCL2 ITM2A SCML4 NCOR2 ADGRE5 LAG3 CD52 STAT4 GZMA CXCR3 ZEB2
Column: JEM_20230561_TableS10.xlsx-10_DGAC_and_Normal_scRNA-seq-Unnamed_7

Genes (86): KRT6A CCT2 PLA2G2A ALAS2 TCF7 CTAG2 CEBPE SPINK5 AP3M2 NTS CXCL5 MAB21L2 GDF15 HES4 FTL MMP3 MZB1 CAPS ANKRD1 LY6D CEACAM6 KRTAP1-1 MYC SNCA DKK1 CALB1 FGFR2 BMP4 RARRES1 DYRK2 DERL3 FABP5 PIK3IP1 S100A2 HBB BCL11B ORM1 GPR82 WFDC2 UBE2C GOLGA8B HOATZ TRIM31 SLC38A11 KRT7 TRAF3IP3 HBA1 KRTAP3-1 MMP7 DMBT1 HBA2 SYNM DLX1 SELL CFAP276 MUC20 GATAD1 HBM FGF19 OLFM4 SIAH3 NPPB CXCL1 HSD3B1 TFF3 MET CCR7 ANPEP PRR9 LEF1 KRT5 CES1 SDC1 TNFRSF25 GPM6B KLK4 CXCL3 TNFRSF6B CAV2 AHSP ADAMTS6 SERPINB4 WDR11 IL7R SORL1 HMGB2
Column: JEM_20230561_TableS10.xlsx-10_DGAC_and_Normal_scRNA-seq-Unnamed_8

Genes (93): GNG7 BCL2A1 MGAT5 HLA-DRB5 ARHGAP25 OSBPL10 PIKFYVE FCRLA IRF8 ARHGAP15 CD79B SETBP1 RASGEF1B LYN CAMK1D MAP4K4 CD52 NR4A1 BCL2 HLA-DRB1 SESN3 MS4A1 ST6GAL1 LY9 RHOH BLK CYRIA HLA-DQA1 HLA-DPB1 NFKBID NR4A2 SMCHD1 CDC42SE2 FCHSD2 PRKCB SNED1 TCF4 SWAP70 TNFRSF13B ANGPTL1 CD74 RALGPS2 UVRAG SKIL HLA-DQB1 EBF1 ANKRD44 CD79A ELMO1 PRDM2 CD37 SIPA1L1 LY86 POU2F2 ARHGAP24 SGPP1 ATP2B1 HLA-DRA RAPGEF1 ZHX2 PPP1R16B PKIG GPR183 STK17B CD83 INPP5D ADGRE5 BANK1 AFF3 ARID5B RAB11FIP1 FNBP1 MEF2C CXCR4 SMIM14 DENND4A HLA-DPA1 TNFRSF13C SIK3 NCOA3 BACH2 VPREB3 SSH2 DOCK8 PHF20 ADAM28 PLEKHG1 REL BCL11A SP140 LTB SAMSN1 CARD11
Column: JEM_20230561_TableS10.xlsx-10_DGAC_and_Normal_scRNA-seq-Unnamed_9

Genes (74): TFF1 MUC3A ALAS2 S100A14 TFF3 PLEC FTL ANXA10 BTNL2 ISLR2 OR1L8 AKR1C3 UBE2C FABP5 GNRHR NTS OLFM4 CEACAM6 REG4 CDH19 KRT7 RNASE1 AGR2 PTTG1 FABP1 TRIM31 HBM IFITM3 SEC61G TSPAN8 LYZ WFDC2 ANPEP TM4SF1 CD9 DMBT1 S100A6 OR2A14 MET S100P MUC1 MUC17 ZNF728 STMN1 SFN LGALS4 WEE2 CHAT TMPRSS11D FCGBP MDK GPRC5A CA2 CD300LG SDC1 SPINK1 AMBN CARTPT H1-2 CAV2 MALL MS4A5 IER3 TPPP3 DGAT1 TFF2 GNAT3 PHGR1 CYP2S1 ADIRF CLDN4 CEACAM5 GATAD1 TMSB10
Column: JEM_20230561_TableS10.xlsx-10_DGAC_and_Normal_scRNA-seq-Unnamed_10

Genes (88): EHMT1 ELL2 JUN PDK1 TGFB1 RGS1 ESR1 RAB30 ST6GAL1 ENTPD1 GLA IRF4 RHOH CITED2 KLHL6 OSBPL3 CDK14 GNG7 DUSP5 BTD ZBP1 PRDM1 TEX14 DENND5B RALGPS2 PELI1 DNAJC1 HSPA1B ACOXL ERC1 ANKRD28 IKZF1 SLAMF7 ESR2 VOPP1 CROCC P2RY8 NSMCE2 BMP6 TMEM107 RASGRP3 EIF2AK3 MZB1 JSRP1 SOX5 RAPGEF1 BCL2 GAB1 H2BC5 MEF2C ANGPTL1 NFKBIA RRP12 CYTIP P2RX1 FUT8 KCNN3 HDAC9 RUNX2 UBE2H RAPGEF2 FBXW7 CYRIA FNDC3B NCOA3 RASSF3 TXNDC5 SNX29 TXNDC11 UBE2E2 GLCCI1 SETBP1 NDUFAF6 FNDC3A PTPN1 CLIC4 CD79A ENSA TP53INP1 FCHSD2 ATXN1 DCC PDE4B CEP128 DERL3 H2BC11 FNBP1 WWOX
Column: JEM_20230561_TableS10.xlsx-10_DGAC_and_Normal_scRNA-seq-Unnamed_11

Genes (91): ARID5B AFF3 RAB30 SLC2A3 HLA-DMB FCHSD2 MS4A1 PLEKHA2 ADK PHACTR1 HLA-DQB1 CAMK1D SP140 LYN AUTS2 CXCR4 PRDM2 CD72 STRBP XYLT1 PRKCE LY9 MEF2C ANGPTL1 ADAM28 BIRC3 FCRL1 SNX9 HLA-DPB1 UBE2E2 FCER2 CAMK2D CD52 BACH2 LAPTM5 SNX29 ANKRD44 BCL11A SIPA1L1 HVCN1 CD74 ST6GAL1 SSH2 HLA-DRA DENND4A PAX5 IRF8 PDE4B CYTIP TNFRSF13C RHOH CD79B REL SMCHD1 JAZF1 PRKCB SIK3 SMIM14 HLA-DPA1 STAP1 TCL1A HLA-DQA2 PLEKHG1 MAP4K4 CD37 SMAD3 STK17B RALGPS2 COL19A1 EBF1 ZNF331 CD83 TMEM156 VPREB3 CD22 BANK1 EIF2AK3 ZCCHC7 IL4R CD79A SIPA1L3 MGAT5 NR4A2 GNG7 CD19 ARHGAP15 GNG2 HLA-DRB5 RASGEF1B HLA-DQA1 HLA-DRB1
Column: JEM_20230561_TableS10.xlsx-10_DGAC_and_Normal_scRNA-seq-Unnamed_12

Genes (64): KCNK16 TGFB1 MZB1 CAPSL KRT40 CD207 LGALS1 ENTPD1 NCR2 PHOSPHO1 STK17B CITED2 AHSP LAPTM5 PDE4B NPAS4 PCDHB4 PRDM1 IL13 P2RY12 RHOH MEF2C ZIM2 KRTAP4-11 CYTIP KCNN3 RIMBP3C ANKRD28 HCST GPR42 ST6GAL1 IL27 PTPRC CORO1A SLAMF7 BMP6 PRSS38 CCL13 BTD FNBP1 ERVFRD-1 CLIC4 TMEM190 GPR183 SMIM43 DERL3 GLCCI1 CD79A OR1L8 JSRP1 IL17F CD37 CD1B GNG7 TAGAP WIPF1 CARTPT RUNX2 CD52 RGS1 RLN3 PPP1R17 ARHGAP15 PDE6H
Column: JEM_20230561_TableS10.xlsx-10_DGAC_and_Normal_scRNA-seq-Unnamed_13

Genes (100): APOA4 PCK1 SERPINA1 CHST5 SI MYO7B MME EXT1 CIDEC REG4 ACHE GPRC5A CLDN3 FTH1 DGAT1 HPGD CYP3A5 CLDN4 CDHR2 TSPAN8 ACE2 RBP2 ZG16 ACY3 CDKN1A APOA1 TM4SF5 PLAC8 MYO15B GSTA1 CBR1 MXD1 AKR7A3 ARL14 ALDOB KRT20 GK SLC26A3 MT1G CDHR5 PHGR1 FABP2 GPA33 TMPRSS2 SULT1A2 S100A6 S100A14 AKR1B10 MYO1A LGALS4 SMIM24 SLC6A19 B3GNT5 TMPRSS15 PLCG2 HSD17B2 SLC5A1 PRAP1 ABCG2 MYO1E MYH14 ANPEP ABTB2 GDA APOB TM4SF4 EMP1 HKDC1 PCSK5 ADIRF HHLA2 TM6SF2 IL32 SFN ALPI MUC17 LMO7 CYP3A4 AOC1 FABP1 MDK PLEC MUC13 C11orf86 CREB3L3 SLC15A1 SULT1B1 MEP1A COXFA4L3 KHK LIPH MUC3A TM4SF20 MALL APOC3 CES2 MT-ND5 MTTP TMCC3 RHPN2
Column: JEM_20230561_TableS10.xlsx-10_DGAC_and_Normal_scRNA-seq-Unnamed_14

Genes (67): CITED2 MZB1 ZNF215 RHBDD1 STAP1 PDK1 SLAMF7 TBC1D9 PRDM1 CCR7 DBH ST6GAL1 CEP128 KLK4 EIF2AK3 CPEB4 SCGB3A1 DPEP1 ANKRD28 DCC HSPA6 CD79B RNASE6 PDE4B IL7R P2RY8 NDUFAF6 KCNN3 VCX3B RAB30 ZBP1 SELL FCRL2 DERL3 TASL JSRP1 CDK14 TMEM107 RNF222 LEF1 ELL2 OSBPL3 TEX14 TXNDC11 KRT72 FCHSD2 DENND5B TXLNB PPIAL4G TP53INP1 ENTPD1 PIK3CG CD79A EHMT1 GNG7 MEF2C TXNDC5 FCGR2B GLA TMEM156 ARPP21 SSPN RAPGEF1 ESR1 TGM4 P2RX1 CEBPE
Column: JEM_20230561_TableS10.xlsx-10_DGAC_and_Normal_scRNA-seq-Unnamed_15

Genes (95): RPS3A GZMK ZNF683 CD247 GZMH CCL4 ATP8B4 PTGDR PIP4K2A CST7 WIPF1 KLRF1 KIR2DL4 NKG7 SPON2 ZAP70 CCL5 ACAP1 FGF19 EVL MAB21L2 FYN RIN3 SAMD3 HCST SH2D1B DOK2 ANXA1 GIMAP7 CD7 TXK KLRC3 MYO1F KLRD1 STOM TNFRSF18 HOPX FMNL1 CORO1A CMC1 IFITM1 PRF1 XCL2 HSD3B1 ZEB2 SLA2 XCL1 PTPRC FGFBP2 LCK PRKCH LCP1 SYTL3 LAT2 ALOX5AP CD52 TYROBP RPS3 GNLY STAT4 MSN ID2 CLIC3 GZMB GZMM DDIT4 TRAF3IP3 CCL3 ANKRD1 PYHIN1 TMIGD2 CD96 KLRB1 NPPB S100A4 PRR9 FCGR3A FCRL6 GZMA IL32 PLAC8 KLRC2 KLRC1 FCER1G ITGB2 KLRK1 APOBEC3G CTSW AOAH TMSB10 IL2RB KRTAP1-1 KRT86 MATK CLEC2B
Column: JEM_20230561_TableS10.xlsx-10_DGAC_and_Normal_scRNA-seq-Unnamed_16

Genes (98): FTL FCER1G AIF1 IFI30 ITGB2 VCAN TIMP1 LILRB2 HLA-DRB1 C1orf162 CD36 MS4A6A PTPRE CTSS SGK1 VSIG4 LYZ CD14 HLA-DPA1 CXCL8 MS4A4A KCTD12 ZEB2 HCK PLAUR TYMP CFP LYN IFITM3 C1QB HLA-DMB CSF2RA C1QA CLEC7A LY86 CFD TYROBP SPI1 HMOX1 HLA-DQB1 CYBB CD163 CD4 LGALS2 RAB31 RGS2 FPR1 CORO1A PHACTR1 MS4A7 RNASE6 NAMPT SOD2 CSTA MAFB S100A8 CD86 TMSB10 GLUL CTSL PLXDC2 S100A4 FCN1 TNFSF13B MPEG1 IGSF6 STAB1 HLA-DQA1 C1QC CLEC10A SLC8A1 CSF1R HCST CD74 FCGR3A LCP1 KLF4 PLEK ANXA1 CPVL S100A9 CCL3 LAPTM5 SLC11A1 CD68 HLA-DRB5 LGALS1 HLA-DPB1 JAML LIPA CSF3R SERPINA1 BCL2A1 HLA-DRA FTH1 LST1 FGL2 MNDA
Column: JEM_20230561_TableS10.xlsx-10_DGAC_and_Normal_scRNA-seq-Unnamed_17

Genes (98): GPC6 ABCA8 SOD3 PDPN PDGFRA DCN RORA SPARC BMP4 PRR16 NNMT PTGDS SPON2 C1S EMILIN1 IGFBP5 MFAP4 PTN FBLN1 COL1A1 FSTL1 PMP22 RARRES2 NRG1 EFEMP1 TCF4 COL6A2 PLPP1 UNC5C TMEM176A PAPPA TMEM176B CXCL14 CCL2 PLAT A2M SERPINF1 MMP2 PDZRN3 BICC1 IGFBP7 LTBP4 CNN3 IGFBP6 PSD3 SOX5 COL3A1 VCAN LSAMP CFD C1R SPARCL1 COL5A1 COL1A2 CCDC80 LGALS1 RBPMS PLEKHA5 APOD NUPR1 CFH APOE CDH11 SERPING1 PRKG1 TUBA1A PTPRG FBXL7 MYL9 RBMS3 TFPI PLAC9 SDC2 C3 TPM2 ADGRL3 CALD1 LUM TTC28 COL5A2 PCOLCE PLXDC2 IFITM3 TIMP1 S100A6 AEBP1 POSTN ADAMTSL1 KAZN COL4A5 PDGFD SOX6 NEGR1 LAMC1 EDIL3 LAMA4 COL6A1 SDK1
Column: JEM_20230561_TableS10.xlsx-10_DGAC_and_Normal_scRNA-seq-Unnamed_18

Genes (97): CCSER1 MAML3 CNKSR3 STXBP5L ALDH1A1 PARD3 RFX6 FTH1 MEIS2 TPPP3 KCNH8 NBEA KLK11 CPE ANK2 SOX4 PCSK1N BEX1 MT1E MAST4 ARL15 HEPACAM2 SERPINA1 RGS17 SORBS2 MS4A8 MAGI1 RIMBP2 AZGP1 CHGB RAP1GAP2 SNAP25 MT1F SCG5 CDHR3 KCNMB2 SCGN HS6ST3 PTPRN2 NEBL FGF14 RASAL2 RBP1 RGS7 SDK1 INSM1 CRYBA2 KCNB2 STMN1 NALCN PDZRN3 NRG1 TUBA1A KCTD12 KCNH7 KCNMA1 CACNB2 ACSL1 ST18 ANK3 TOX RIMS2 CACNA1A AGBL4 NLGN1 GCNT2 TM4SF4 EGR1 S100A6 ERO1B CACNA1C LY6H ITGBL1 KALRN PKIB PBX1 RBPJL NEUROD1 CACNA2D1 CHGA SLC38A11 RAB3C PLEKHA5 REV3L RFX3 NPAS3 MAOB UNC79 MDK CADPS PHGR1 PDE4D PAM TTR PCLO TMEM176B WFDC2
Column: JEM_20230561_TableS10.xlsx-10_DGAC_and_Normal_scRNA-seq-Unnamed_19

Genes (99): IGFBP4 WWTR1 LIMCH1 IGFBP7 GIMAP7 TACC1 ID3 MGP HYAL2 PIK3R3 EPAS1 APBB2 ST6GALNAC3 PLCB1 VAMP5 STOM CRIP2 TCF4 TGFBR2 ARL15 PODXL CXCL12 RAMP2 GSN ITM2A CD320 FLT1 RBMS3 ARHGAP29 CD74 SPARC SASH1 RNASE1 HSPG2 DOCK4 EMCN RBP7 PLVAP EMP1 CLEC14A TM4SF1 PLPP3 JAM2 NHERF2 COL4A1 ELMO1 MAGI1 TMSB10 ECSCR CAV1 A2M GIMAP4 CNN3 PECAM1 IFITM3 GALNT18 SORBS2 VWF LDB2 EBF1 GNG11 HEG1 PCDH17 CALD1 FABP5 CLDN5 ADGRL4 ADCY4 RASAL2 PITPNC1 PRKCH ARHGAP31 COL15A1 FBXL7 ADGRF5 CYYR1 SPARCL1 PRSS23 PTPRB PALM2AKAP2 ENG TMEM88 COL4A2 ESAM NRP1 PTPRM PLPP1 SLCO2A1 TIMP3 BMPR2 PKP4 CALCRL LIFR ERG RAMP3 CD93 NFIB PTPRG EGFL7
Column: JEM_20230561_TableS10.xlsx-10_DGAC_and_Normal_scRNA-seq-Unnamed_20

Genes (83): PPP2R3A RLN3 ESRRG DUSP4 RAP1GAP2 GPR155 SOX4 PTPRM NAALADL2 GSTA1 ALDH1A1 KCNJ16 PIK3C2G KCNE2 MECOM PTGER3 ANK3 AKR7A3 CADM2 CD74 SLC26A9 IGFBP5 NTN4 CXCL17 THRB PGA4 GLUL LIFR SYNE1 CLIC6 LAMA2 GADD45B KRTAP4-11 GPHN G0S2 MAST4 DNER ALCAM PRSS23 SMIM43 CACNA2D3 FTH1 AHCYL2 TCN1 APBB2 MAGI1 SIAH3 WDPCP ARHGEF28 SLC16A7 HLA-DRA SIK2 VSIG2 PITPNC1 MYRIP PDGFD CPEB4 AQP4 PGC FGA TBC1D4 CHRM3 CPM PSCA PDE4D ATP4B ATP4A PSD3 GCNT2 CPA2 PGA5 B4GALNT3 CKB INSIG1 TMPRSS2 DENND2B ATP8A1 FHIT KCNJ15 PCDH7 PPARGC1A ADAMTSL1 PARD3B
Column: JEM_20230561_TableS10.xlsx-10_DGAC_and_Normal_scRNA-seq-Unnamed_21

Genes (100): GCSAML HDC CPM STMN1 MAML3 PBX1 PALM2AKAP2 ABCC4 HOATZ RGS13 DLX1 ANKRD28 CLU STXBP5 MCTP1 ADGRE2 ACSL4 RAPGEF2 PHF20 ATP1B3 BTD FTH1 TSC22D1 FER SLC2A3 MAST4 AHR ADRB2 LTC4S SMYD3 RAB27B PLIN2 DLC1 ARHGAP15 DUSP6 KRTAP3-1 VWA5A GLUL IL18R1 SAMSN1 CDK15 ALOX5AP SLC24A3 PLXDC2 SLCO2B1 FCER1G CREB5 MAOB FTL ZEB2 KIT ELMO1 RGS1 PTGS1 SEMA4A ANXA1 TYROBP TPSAB1 HPGDS BNC2 SLC18A2 ALOX5 RGS2 NFKB1 S100A4 ADAM21 ENPP3 CADPS TMEM233 ADAM12 S100A6 P2RX1 MITF GPR65 SGK1 MT-ND4 HPGD ID2 TPSB2 RPS6KA5 NFKBIA IL33R GRAP2 NR4A2 CNRIP1 TBXAS1 BMP2K RFX2 ARHGEF6 CD9 DUSP10 DENND4A ELL2 TUBA1A TNIK GATA2 MS4A2 ST8SIA6 SYTL3 CPA3
Column: JEM_20230561_TableS10.xlsx-10_DGAC_and_Normal_scRNA-seq-Unnamed_22

Genes (53): ERVFRD-1 ADAMTS8 LRCOL1 ARSF TDRD15 GATA1 P2RX3 NETO1 GNAT3 KCNT1 FAT2 ATP1A2 GLP2R MAP1LC3C VWC2 LIX1 P2RY12 PIANP ZNF728 TPSD1 CHAT GFRAL OR1L8 IL17F ITGAD PURG RGS21 OR2H2 IL13 C14orf39 CMA1 GPR149 SIGLEC8 FCGR3B PRDM9 ENTHD1 SLC22A24 TBX20 SLC17A3 CCR8 CCL8 BTBD18 CCDC179 ZIC1 ZIM2 OR5V1 NCR2 ALLC GCSAML DGAT2L6 PNLIPRP3 CDH19 SLC34A1
Column: JEM_20230561_TableS10.xlsx-10_DGAC_and_Normal_scRNA-seq-Unnamed_23

Genes (96): MYH11 DLC1 COX7A1 CDH6 LGALS1 MT2A AXL MYL9 MGP BCAM IRAG1 ZFHX3 IFITM3 MFGE8 CSRP2 SPARCL1 HIP1 COL6A2 FRZB FRY GSN FHL1 CALD1 NTN4 EDNRA MT-ND3 FBXL7 RGS5 CNN3 NUPR1 TUBA1A UTRN TAGLN SOX5 MT-ND4 GRK5 TPM2 COX4I2 NEXN FRMD4A LMOD1 COL5A2 CAV1 ACTA2 PPP1R12B MT-ND2 ACTG2 SERPING1 PDE3A GPX3 MYLK TBX2 CNTN4 COXFA4L2 PPP1R14A PRKG1 DCN EBF1 ADIRF PLAC9 TCF4 COL18A1 RBPMS NR2F2 SOD3 ARHGAP10 CRIP2 RERGL PLN TSC22D1 SLIT3 A2M MUSTN1 RBMS3 EDIL3 SPARC CACNA1C SORBS2 MSRB3 PDGFRB IGFBP7 CAV2 ZEB2 INPP4B PTPRG DMD COL4A2 RCAN2 SYNPO2 NOTCH3 MAP1B IGFBP5 CD9 FTH1 MEF2C BGN
Column: JEM_20230561_TableS10.xlsx-10_DGAC_and_Normal_scRNA-seq-Unnamed_24

Genes (97): ST6GAL1 MCTP2 SPIB SSBP2 LTB PRPSAP2 MEF2C IRF8 LAT2 CCDC88A AFF2 UBE2E2 NIN HLA-DMB CD74 HLA-DQA2 VPREB3 LCP1 HLA-DPA1 SREBF2 TOX RASGRP3 RHOH CD52 VNN2 KLF12 EBF1 UVRAG NCOA3 RRAS2 CD19 PDGFD MYO1E PTTG1 FGD6 TCF4 CD79B MAP4K4 SNX29 HLA-DQB1 SPRED2 MAML3 HLA-DRB5 HLA-DQA1 RAPGEF5 CD79A HLA-DRA CORO1A FCRLA WIPF1 MS4A1 PXK MBNL1 POU2F2 IRAG2 TMED8 NFAT5 HLA-DRB1 SGPP1 PIP4K2A CD22 SWAP70 TCL1A FCHSD2 SOX5 PAG1 SMIM14 ITSN2 BASP1 CD37 PTPRC LYN STRBP HLA-DPB1 STAP1 SERPINA9 NLK ZCCHC7 PLCG2 SSH2 AFF3 NR3C1 EYA3 RGS16 CD83 PACS1 EHMT1 EPS15 FNBP1 CCDC144A RFTN1 PAX5 PRKD3 LAPTM5 BACH2 KLHL6 RGS13
Column: JEM_20230561_TableS10.xlsx-10_DGAC_and_Normal_scRNA-seq-Unnamed_25

Genes (94): FMN1 SYTL2 MT-ND4 MUC1 HPGD CA2 PHGR1 ARHGAP42 GKN1 B4GALNT3 GAREM1 SLC9A1 PLAUR S100A14 INF2 ABCC5 EPS8L1 MUC5AC GOLM1 COXFA4L3 RAB11FIP1 LIPH RAB27B S100P PSD3 PLCG2 PDE4D NEDD4L PSAPL1 IER3 CEACAM5 SPINK1 VSIG2 ANXA10 MT1G MT-ND1 MT-ND3 ANKRD36C LMO7 MAGI1 RHPN2 GALNT6 PSCA IL1R2 MYO1E TMPRSS2 TRIM31 S100A6 SCNN1A ZSWIM6 CYP3A5 CAPN8 ALDH3A1 LAMA3 MSMB FA2H RNASE1 SFN SULT1C2 PLEC BCAS1 TFF2 IL1RN ARL14 SMAD3 CYP2C18 RASSF6 ACER2 AGR2 MYH14 EFNA5 MT-ND5 HES1 AKR1B10 SNX9 MXD1 GPRC5A LYZ RBM47 MT1E GSN TLE4 RASEF LAMB3 MECOM TACSTD2 CLDN18 MGAT5 MCU EXT1 FER1L6 GKN2 TFF1 FCGBP
Column: JEM_20230561_TableS10.xlsx-10_DGAC_and_Normal_scRNA-seq-Unnamed_26

Genes (98): TM4SF5 RAP1GAP2 GALNT8 MXD1 CMIP LYZ GPA33 SMIM14 LGALS4 TFF3 ITLN1 RASEF CHST5 KLK1 ZSWIM6 LMO7 ATF3 EXT1 MT1H MYH14 CEACAM5 CCSER1 SYTL2 SCNN1A MT1E PEAK1 MDK RNASE1 SPINK1 AGR2 REG3A TMEM176B CD9 CES2 MT-ND3 MUC13 AOC1 CLCA1 MYO1E ATOH1 GSN LIPH SERPINA1 PARD3 KAZN REP15 BCAS1 FAM3D REG4 MT-ND2 ADIPOR2 RAB11FIP1 MT2A RBM47 TMSB10 SLC22A23 SPINK4 KRT20 FCGBP HNF4G CRACD RHPN2 WFDC2 FER1L6 NR4A1 CLDN3 PLAUR S100A14 MAML3 AREG MT-ND1 TOX SLC12A2 B3GNT5 HEPACAM2 ABCA4 REG1A CLDN4 MT-ND4 TSPAN8 AGAP1 S100A6 PARD3B PHGR1 HES1 CCL25 NEDD4L KLF4 DACH1 ZG16 F3 MT1G MT1X GSTA1 MACC1 PTPRN2 FABP2 OLFM4
Column: JEM_20230561_TableS10.xlsx-10_DGAC_and_Normal_scRNA-seq-Unnamed_27

Genes (98): PRKCH MGAT5 DNAJB1 KLF12 CREM CD37 PPP1R16B CHD2 RGS1 DENND4A CBLB ATF7IP JARID2 RORA CXCR4 PTPN22 CARD11 CLEC2D NR4A2 CAMK1D HLA-DPB1 MEF2C CD74 LAPTM5 HLA-DQB1 SP140 HLA-DRA SMCHD1 PHF20 FNBP1 IRF8 RAB8B BACH2 GNG2 PTPRC GPR183 FCHSD2 MS4A1 RHOH ARIH1 NCOR2 ANGPTL1 ZNF331 HLA-DPA1 SLC2A3 PRKCB KRT6A TRAF3 STK17B INPP5D MAML2 DOCK8 SSH2 ARID5B BANK1 CDC42SE2 SIK3 SAMSN1 ANKRD44 FGF19 HLA-DQA1 CYTIP REL CELF2 BCL2 CD3D PLEKHG1 HLA-DRB1 SIPA1L1 ICOS EML4 PITPNC1 JAZF1 SKAP1 VPREB3 PRDM2 HOATZ ST6GAL1 RNF19A CD52 LDLRAD4 ELMO1 CD79A LTB AFF3 CORO1A GNG7 ANKRD1 LYN MBNL1 ADGRE5 CD83 CHST11 KRTAP3-1 ARHGAP15 WIPF1 TAGAP FYN
Column: JEM_20230561_TableS10.xlsx-10_DGAC_and_Normal_scRNA-seq-Unnamed_28

Genes (68): HAS1 FGA ELOVL3 DLX1 CFHR1 KRTAP1-1 UBE2C FGF23 KRT6A NLRP8 PNPLA1 MT3 LY6D MAB21L2 ASB4 ACTBL2 KLF17 SIAH3 VCX3B SPRR3 FGG PRR9 HSD3B1 DERL3 TCF23 DBH ORM1 APOA1 NTS CACNA1I LCNL1 DKK1 NPPB SERPINB4 SERPINB3 PRG4 ANKRD1 ARPP21 S100A2 PAEP UPK3B MMP7 CGA CEBPE KRT5 ACSM2A CALB1 SKOR2 FGB SERPINB2 IGFBP1 TYR FGF19 CTAG2 GAST KLK4 KRTAP3-1 CCL26 KLK6 CRABP2 SPINK5 TGM4 KRT72 ADAM21 FAM180B FDCSP HP MZB1
Column: JEM_20230561_TableS10.xlsx-10_DGAC_and_Normal_scRNA-seq-Unnamed_29

Genes (52): MBD3L1 LRRC15 DGAT2L6 MET PURG C14orf39 P2RX3 ZIC1 GNG13 SLC22A24 KCNT1 GPR149 OR9Q1 NLRP9 SYCP1 CCR8 PNLIPRP3 GPR139 ADGRG4 ZIM2 MAGEC3 GDPD4 SLC7A10 TBX20 CDH19 CAPZA2 GFRAL GABRA6 MS4A5 LMX1A CCDC179 EBF2 FLG2 TDRD15 OR5V1 PRDM9 ZNF728 ARSF MAP1LC3C GLT6D1 WSCD2 MT-ND4 AMBN CPN2 USP26 LRCOL1 LRRC72 ALLC ADH7 GNAT3 SPAM1 CHAT
Column: JEM_20230561_TableS10.xlsx-10_DGAC_and_Normal_scRNA-seq-Unnamed_31

Genes (54): ZIM2 SPAM1 SLC17A3 CDH19 AMBN ENTHD1 MAP1LC3C OR5V1 ZNF728 CPN1 GPR149 NETO1 DDIT4L TACR3 MUC1 BTBD18 LIX1 MLANA ADH7 SLC7A10 PSG2 USP26 PRDM9 CMA1 LRRC15 INSL5 GFRAL CCDC179 GNAT3 CA2 OR9Q1 GPR139 GNG13 PNLIPRP3 SLC22A24 ARSF ERVFRD-1 LRCOL1 KCNT1 SIGLEC8 WSCD2 LRRC72 TBX20 SERPINB11 RGS21 NCR2 P2RX3 MBD3L1 ADAM7 CTSG CHAT PSG8 CCR8 OR2H2
Column: JEM_20230561_TableS10.xlsx-10_DGAC_and_Normal_scRNA-seq-Unnamed_32

Genes (52): ZNF80 SFTPB RBP1 RLN3 TMSB10 MET KRT6A FCGR3B TM4SF1 TDRD15 KLK6 MMP7 GRXCR1 SLC7A10 HPGD CCDC172 CAPZA2 PIANP MALL SLC34A1 SIAH3 IGFBP6 LGALS1 CES5A VSTM2B PAGE5 P2RY12 SMIM43 TPM2 ANXA1 DKK1 GML CALB1 CAV2 CD9 DBH PHLDA1 CAV1 FNDC7 TES CCR8 AREG FAT2 OR2G6 AKAP12 ARPP21 CLDN4 IL32 TSC22D1 CCDC179 RTP5 MFGE8
Column: JEM_20230561_TableS10.xlsx-10_DGAC_and_Normal_scRNA-seq-Unnamed_33

Genes (60): PAEP GPR75 CLDN34 CRCT1 IL36G CLCA4 PRSS51 CYP4Z1 BHLHA15 C11orf97 FAM25G GNRHR PAH PAX2 CCL5 FGB CA7 CCL24 ZBBX CFAP95 SLC1A6 DYDC1 ADAM21 CYP3A7 ADGRD2 OR2AG2 ACTBL2 WEE2 MT4 MMP13 MT1B COL20A1 AKR1B15 C4B CHAT HAO1 DKK1 OR2A14 FAM25A FGG SLC45A2 HTR1B ANKRD1 KRTAP3-1 KLHL30 SLC13A1 KRT6A TECRL FAM90A26 ERICH6B DLX1 HOATZ TMPRSS11D RAD21L1 BTNL2 PITX3 TYRP1 VCX3B MYOZ2 KLF17
Column: JEM_20230561_TableS10.xlsx-10_DGAC_and_Normal_scRNA-seq-Unnamed_34

Paper: PMC10899090 (part 2 of 2)
